Paper: PMC9989206
Source: Rummagene, which extracts columns of genes from supplementary tables. Genes are given as human symbols even where the study used another organism, and not in the table's order.

Column: Table2.XLSX-FDR_0_05-Gene_symbol
Caption: Click here for additional data file
Genes (43): CD44, PDLIM1, S100P, COL16A1, PTN, SDSL, RUNX1, SLC25A20, MDN1, TM9SF4, MGP, QPRT, TNC, CALD1, PACSIN3, CYB5R1, PRCP, MRPS22, CSK, OGN, FABP4, DDAH1, SPTAN1, ENPP2, DCN, RBPMS, MXRA5, SLC30A7, CNDP2, HSP90B1, MRPS27, SEPTIN4, NHERF1, COL7A1, TMEM119, ABI3BP, PLA2G4A, TAGLN, ATP2B1, ANXA13, DPT, SPTBN1, CILP2

Column: Table2.XLSX-Targeted_p_0_05-Gene_symbol
Caption: Click here for additional data file
Genes (14): RGCC, ECM2, LOXL2, XYLT1, CD109, IBSP, PTH1R, PANX3, PCNA, CTNNB1, PHB1, PHOSPHO1, TGFB1, COL10A1

Column: Table2.XLSX-On_Off-Gene_symbol
Caption: Click here for additional data file
Genes (109): TEKT1, DHRS11, LDAH, OSBPL2, SPRYD4, DIP2B, UBXN7, SESN2, RSF1, HAAO, RBPMS, SDHAF2, SLC38A5, CASTOR1, MRPS9, SH3BGR, PACSIN3, GNAI1, DNM1, FABP4, SUGP2, PPM1L, LPL, TM9SF4, GDF10, MDN1, GGT5, TSPAN13, TEX10, CA12, SLC25A20, FBN2, SH3BP4, ITIH5, PPP1R14C, ECRG4, ANXA13, FCGRT, PTN, SPP1, RAB6C, SDSL, IFIT5, RSPRY1, GCDH, LARP7, ATP6V1D, SARM1, SORBS1, EXOSC9, PPP2R5E, TMT1A, AOC3, SERPINA5, MCM2, MFAP2, FIBIN, LPCAT3, MCM3, MPZL1, TFCP2, TBC1D1, NDUFAF2, CCDC50, GPSM2, MAP2, MCM6, GRSF1, ICAM2, PCBP3, CSK, EIF4E2, BCS1L, UQCRQ, NPR3, FADS2, APBB2, PAWR, GPR107, CXCL14, GALNT3, AOX1, MRPL28, MFAP4, MXRA5, GLUL, TBC1D15, PLCB3, LOXL1, SEPTIN4, FYTTD1, YIPF4, SERPINF1, SUMF1, MRPL20, NOC2L, GREM1, PLXDC2, PGPEP1, MICU1, PNPT1, MED4, FRZB, LTBP2, MRAS, HS1BP3, EEF1A2, CDKN2C, IBSP

Column: Table2.XLSX-Merged-Up_in_AC
Caption: Click here for additional data file
Genes (71): LOXL2, MCM2, ECRG4, COL7A1, ATP6V1D, MCM6, FCGRT, MCM3, SEPTIN4, TAGLN, RAB6C, SPTAN1, TBC1D1, TEKT1, HAAO, MXRA5, CCDC50, DNM1, ECM2, OGN, ANXA13, XYLT1, HSP90B1, PCBP3, CALD1, ITIH5, ABI3BP, CDKN2C, RSF1, SORBS1, SPTBN1, FRZB, PACSIN3, PLXDC2, GLUL, AOX1, PTN, FIBIN, GDF10, GGT5, FABP4, MFAP4, SERPINA5, PPP1R14C, PCNA, TMT1A, LTBP2, GREM1, SARM1, MGP, CD44, RUNX1, NHERF1, SUGP2, CASTOR1, EIF4E2, HS1BP3, LOXL1, TNC, LPL, DPT, MFAP2, UBXN7, CILP2, TM9SF4, RBPMS, COL16A1, DDAH1, RGCC, EXOSC9, ENPP2

Column: Table2.XLSX-Merged-Up_in_MSC
Caption: Click here for additional data file
Genes (82): GPR107, PPP2R5E, TSPAN13, ATP2B1, CD109, BCS1L, MRPS9, SPP1, PRCP, SH3BP4, GCDH, OSBPL2, CXCL14, TMEM119, MDN1, SLC25A20, QPRT, PLCB3, DCN, NPR3, SH3BGR, PHOSPHO1, PANX3, NDUFAF2, CA12, CSK, SPRYD4, PNPT1, S100P, MRPL28, PPM1L, IFIT5, PTH1R, CYB5R1, PGPEP1, EEF1A2, SLC30A7, LARP7, PDLIM1, PHB1, GRSF1, FYTTD1, GNAI1, IBSP, SUMF1, SDHAF2, MRPL20, TFCP2, LDAH, TBC1D15, UQCRQ, SERPINF1, GPSM2, DHRS11, MRPS27, MPZL1, SDSL, MED4, MICU1, APBB2, PAWR, ICAM2, FADS2, GALNT3, LPCAT3, MRAS, NOC2L, AOC3, TEX10, MAP2, MRPS22, DIP2B, SLC38A5, TGFB1, COL10A1, CTNNB1, RSPRY1, SESN2, YIPF4, CNDP2, FBN2, PLA2G4A
